Paper: PMC12255272
Gene lists read by software from the paper's tables and supplementary files (Rummagene). Names were converted to human gene symbols, whatever the organism studied; row order is not kept.

Column: NIHMS2085627-supplement-1.pdf-1-Identity_1_2
Genes (11): IL17RB, IL18, IL1R1, IL23A, IL27RA, IL2RG, IL3, IL4, IL6R, IL7R, IL9R

Column: NIHMS2085627-supplement-1.pdf-1-Identity
Genes (11): CCL1, CCL20, CCL22, CCL27, CCL28, CCL3, CXCL13, CXCL2, CXCL9, ITGB7, PECAM1

Column: NIHMS2085627-supplement-1.pdf-1-Identity_1
Genes (10): CCR7, CX3CR1, CXCR1, CXCR2, CXCR4, ITGA1, S1PR1, SELL, SELPLG, XCR1

Column: NIHMS2085627-supplement-2.xlsx-Sheet_1-Table_S2_Targeted_scRNA-seq_panel_genes
Genes (418): AIM2, AMPH, ANXA5, APOBEC3G, APOE, AQP3, ARG1, ARL4C, AURKB, B3GAT1, B4GALT1, BACH2, BAX, BCL11B, BCL2, BCL6, BCL6B, BIN2, BIRC3, BIRC5, BLK, BMI1, BTG1, BTLA, CAMK2D, CASP3, CBLB, CCL1, CCL2, CCL20, CCL3, CCL3L1, CCL4, CCL5, CCNB1, CCNB2, CCND2, CCR1, CCR10, CCR2, CCR3, CCR4, CCR5, CCR6, CCR7, CCR8, CCR9, CD14, CD160, CD1A, CD1B, CD1C, CD1D, CD2, CD200, CD226, CD24, CD244, CD247, CD27, CD274, CD28, CD300A, CD34, CD38, CD3D, CD3E, CD3G, CD4, CD40LG, CD44, CD48, CD5, CD52, CD6, CD69, CD7, CD70, CD72, CD74, CD79A, CD81, CD8A, CD8B, CD9, CDC42, CDC42SE1, CDC42SE2, CEACAM1, CENPA, CHI3L2, CLC, CLEC2D, CMKLR1, CNOT2, CRIP1, CSF1, CSF2, CSF2RB, CSF3, CST7, CTLA4, CTSD, CTSW, CX3CR1, CXCL10, CXCL13, CXCL16, CXCL8, CXCL9, CXCR1, CXCR3, CXCR4, CXCR5, CXCR6, DNTT, DOCK8, DPP4, DROSHA, DUSP1, DUSP2, DUSP4, EGR1, EGR2, EGR3, EIF2S1, EIF2S2, EIF2S3, ELANE, EMB, ENTPD1, EOMES, EZH2, F13A1, F5, FAS, FASLG, FBXO22, FCER1G, FCGR3A, FGFBP2, FGL2, FLT4, FOSB, FOSL1, FOXK2, FOXO1, FOXO3, FOXP1, FOXP3, FTH1, FYB1, FYN, GAB2, GAPDH, GAS7, GATA3, GHR, GIMAP2, GIMAP4, GIMAP5, GIMAP7, GLG1, GNAI2, GNLY, GPR183, GZMA, GZMB, GZMH, GZMK, GZMM, HAVCR1, HAVCR2, HDAC7, HIVEP3, HMGB1, HMGB2, HMMR, ICAM1, ICOS, ID2, IER3, IER5, IFIT1, IFIT3, IFITM2, IFITM3, IFNG, IFNGR1, IGBP1, IGF1R, IGFBP4, IKZF2, IL12A, IL12B, IL12RB1, IL12RB2, IL13, IL15, IL15RA, IL17A, IL17F, IL17RB, IL18, IL18R1, IL18RAP, IL1A, IL1B, IL1R1, IL1R2, IL2, IL21, IL21R, IL22, IL23A, IL23R, IL25, IL26, IL27RA, IL2RA, IL2RB, IL2RG, IL3, IL31, IL32, IL4, IL4R, IL5, IL6, IL6R, IL7, IL7R, IL9, IL9R, ILK, IRF4, IRF8, ITGA1, ITGA2, ITGA4, ITGAE, ITGAL, ITGAM, ITGAX, ITGB1, ITGB2, ITK, ITM2A, IZUMO1R, JUN, JUNB, KIR2DL1, KIR3DL1, KIT, KLF2, KLRB1, KLRC1, KLRC2, KLRC3, KLRC4, KLRD1, KLRF1, KLRG1, KLRK1, LAG3, LAIR2, LAMP1, LAP3, LAT, LAT2, LBH, LCK, LDHB, LEF1, LGALS1, LGALS3, LGALS9, LIF, LIG1, LILRB4, LIPA, LMO4, LRRC32, LTA, LTB, LYN, MAPK1, MAPK3, MBD2, MCM2, MCM4, MGST1, MIF, MKI67, MYB, MYC, MYO18A, MZB1, NAMPT, NCAM1, NCOR2, NCR1, NCR2, NCR3, NFIL3, NFKB1, NINJ2, NKG7, NOS2, NOSIP, NPEPL1, NR4A1, NRP1, NRP2, NT5E, OAS1, PASK, PCLAF, PCNA, PCSK1, PDCD1, PDCD1LG2, PDIA4, PDIA6, PECAM1, PHGDH, PIK3AP1, PIK3IP1, PMCH, PRDM1, PRF1, PRG4, PSEN1, PTGDR2, PTPN6, PTPRC, PTTG2, PXDC1, PYCR1, RAG1, RAMP1, RGS1, RIPOR2, RNASE2, RNASE6, RORA, RORC, RPS6KB1, RRM2, RUNX3, S100A10, S1PR1, SDC1, SELL, SELPLG, SEMA7A, SERPINB1, SLAMF1, SLAMF6, SLAMF7, SMPDL3A, SOX13, SOX4, SPOCK2, SPP1, STAT1, STAT3, STAT4, STAT5A, STAT6, STMN1, TAX1BP3, TBX21, TCF7, TESC, TGFB1, TGFB3, TIGIT, TJP1, TK1, TLR2, TLR9, TMEM176A, TMEM176B, TNF, TNFRSF18, TNFRSF1B, TNFRSF21, TNFRSF25, TNFRSF4, TNFRSF8, TNFRSF9, TNFSF10, TNFSF11, TNFSF14, TNFSF9, TOP2A, TOX, TRAT1, TRIB2, TSPAN32, TTR, TXK, TYMS, TYROBP, UBE2C, UNG, VPS28, VSIR, XBP1, XCL1, YBX3, ZAP70, ZBED2, ZBTB16, ZBTB7B, ZNF263, ZNF683

Column: NIHMS2085627-supplement-3.xlsx-Sheet_1-Unnamed_6
Genes (1221): ABLIM1, ABTB3, ACAP2, ACIN1, ACTB, ACTG1, ACTN1, ACTR2, ACTR3, ADA2, ADAM10, ADAM19, ADAR, ADD3, ADGRE5, ADK, AGTPBP1, AHNAK, AIF1, AKAP13, AKAP17A, AKAP9, AKIRIN1, AKNA, AKT3, ANAPC16, ANK3, ANKRD11, ANKRD12, ANKRD17, ANKRD36C, ANKRD44, ANP32A, ANP32B, ANXA1, ANXA5, AOAH, APBB1IP, APMAP, APOL3, ARAP2, ARF1, ARF6, ARGLU1, ARHGAP15, ARHGAP26, ARHGAP30, ARHGAP9, ARHGDIB, ARHGEF1, ARHGEF6, ARID1A, ARID1B, ARID2, ARID4B, ARID5B, ARIH1, ARL4A, ARL4C, ARL5B, ARL6IP5, ARLN, ARPC2, ARPC5, ARRB2, ARRDC3, ASAP1, ASH1L, ASTN2, ASXL1, ATF3, ATF4, ATF7IP, ATG10, ATM, ATP11B, ATP5F1A, ATP5F1B, ATP5F1E, ATP5IF1, ATP5MC2, ATP5MC3, ATP5MG, ATP6V1G1, ATP8A1, ATP9B, ATXN1, ATXN2L, AUTS2, AZIN1, B2M, B4GALT1, BACH2, BAIAP2L1, BBX, BCAS2, BCL11B, BCL2, BCL9L, BHLHE40, BIN2, BIRC3, BIRC6, BLTP1, BNIP3L, BPTF, BRAF, BRD2, BRD4, BRWD1, BTAF1, BTBD9, BTF3, BTG1, BTG2, BTN3A1, BZW1, C11orf58, C6orf62, C9orf78, CALM1, CALM2, CALM3, CALR, CAMK1D, CAMK4, CAMLG, CANX, CAP1, CAPN2, CAPZA1, CAPZB, CARD11, CASK, CASP8, CAST, CBLB, CBX3, CBX4, CCAR1, CCDC88C, CCDC91, CCL4, CCL5, CCND2, CCND3, CCNH, CCNI, CCNL1, CCNL2, CCNT1, CCR7, CCT2, CCT4, CD164, CD2, CD247, CD27, CD28, CD37, CD3D, CD3E, CD3G, CD4, CD40LG, CD44, CD47, CD48, CD5, CD52, CD53, CD55, CD69, CD7, CD74, CD79A, CD81, CD8A, CD8B, CD96, CD99, CDC14A, CDC42SE2, CDK13, CDK17, CDKAL1, CDKN1A, CDKN1B, CDKN2D, CDR2, CDV3, CEBPZ, CELF1, CELF2, CEMIP2, CEP350, CEP85L, CERK, CERS6, CFL1, CFLAR, CGGBP1, CHCHD2, CHCHD3, CHD1, CHD2, CHD3, CHD4, CHD7, CHI3L2, CHMP1B, CHST11, CIRBP, CITED2, CLEC2B, CLEC2D, CLINT1, CLK1, CMIP, CMPK1, CNBP, CNN2, CNOT7, COA1, COG5, COMMD6, CORO1A, COTL1, COX4I1, COX6A1, COX6C, COX7C, COXFA4, CPNE1, CR1, CREBRF, CREM, CRLF3, CRTC3, CRYBG1, CSDE1, CSGALNACT1, CSNK1A1, CSNK1D, CSRNP1, CST7, CTNNB1, CTR9, CTSW, CUL3, CUTA, CXCR4, CYCS, CYFIP2, CYLD, CYTH1, DAB1, DAPK1, DAZAP2, DCAF5, DDIT4, DDX17, DDX21, DDX24, DDX3X, DDX3Y, DDX5, DENND2D, DENND4A, DGKA, DIAPH1, DNAJA1, DNAJB1, DNAJB6, DNAJB9, DNMT3A, DOCK10, DOCK8, DPYD, DR1, DUSP1, DUSP2, DYNC1H1, DYNLL2, DYRK1A, DYRK2, EEF1A1, EEF1B2, EEF1D, EEF2, EEIG1, EFHD2, EGR1, EID1, EIF1, EIF2S2, EIF2S3, EIF3A, EIF3E, EIF3F, EIF3H, EIF3K, EIF3L, EIF4A1, EIF4A3, EIF4B, EIF4G2, EIF4H, EIF5, ELF1, ELL2, ELMO1, ELOVL5, EMB, EML4, EMP3, ENO1, EPB41, EPC1, ERBIN, ERCC1, ERP29, ESYT2, ETF1, ETS1, ETV3, ETV6, EVL, EXOC4, EZR, FAAH2, FAF1, FAM107B, FAM117B, FAM177A1, FAM53C, FAU, FBL, FBXO11, FBXW7, FCMR, FHIT, FKBP1A, FKBP5, FLNA, FMNL1, FNBP1, FOS, FOSB, FOSL2, FOXN3, FOXO1, FOXP1, FRYL, FTH1, FTL, FXYD5, FYB1, FYN, G3BP1, GABARAPL1, GADD45A, GADD45B, GAPDH, GAS7, GATA3, GATAD2B, GBP2, GBP5, GCDH, GDI1, GDI2, GGNBP2, GIMAP7, GLG1, GLS, GMFG, GNA13, GNAI2, GNAQ, GNAS, GNG2, GNLY, GOLGA4, GOLGA7, GOLGA8B, GOLGB1, GPBP1, GPCPD1, GPR183, GPRIN3, GPSM3, GRIP1, GRK5, GSPT1, GSTK1, GTF2I, GTF3A, GZMA, GZMK, H1-10, H2AZ1, H2AZ2, H3-3A, H3-3B, HBP1, HCLS1, HCST, HDGF, HELZ, HERC1, HERPUD1, HERPUD2, HINT1, HIVEP2, HMGB1, HMGB2, HMGN1, HMGN2, HNRNPA0, HNRNPA1, HNRNPA1L3, HNRNPA2B1, HNRNPC, HNRNPDL, HNRNPF, HNRNPK, HNRNPUL1, HOOK2, HP1BP3, HPGD, HSP90AA1, HSP90AB1, HSP90B1, HSPA1B, HSPA4, HSPA5, HSPA8, HSPA9, HSPD1, HSPH1, ICOS, ID2, IDI1, IDS, IER2, IER5, IFFO2, IFI16, IFIT1, IFIT2, IFIT3, IFITM1, IFITM2, IFNGR1, IFRD1, IKZF1, IKZF2, IKZF3, IL10RA, IL16, IL2RB, IL2RG, IL32, IL4R, IL6ST, IL7R, INPP4B, INPP5D, IPCEF1, IQGAP1, IQGAP2, IRF1, IRF2BP2, IRS2, ISCA1, ISCU, ITGA4, ITGAL, ITGB1, ITGB2, ITK, ITM2A, ITM2B, ITM2C, ITPKB, ITPR2, ITPRIP, IVNS1ABP, JAK1, JMJD1C, JMY, JOSD1, JUN, JUNB, JUND, KANSL1, KAT6A, KDM5A, KDM6A, KDM6B, KIF5B, KLF10, KLF12, KLF2, KLF3, KLF6, KLF9, KLHL24, KLRB1, KLRG1, KMT2C, KMT2E, KPNA2, KPNB1, KRAS, LAMP1, LAPTM5, LARP1, LASP1, LAT, LBH, LCK, LCP1, LCP2, LDHA, LDHB, LDLRAD4, LEF1, LENG8, LEPROTL1, LGALS1, LIMD2, LIPA, LITAF, LNPEP, LPP, LRBA, LRRFIP1, LSM14A, LTB, LUC7L, LUC7L3, LY9, LYAR, LYST, MACF1, MACROH2A1, MAF, MAFF, MAL, MALT1, MAML2, MAN1A2, MAN1C1, MAP1LC3B, MAP3K1, MAP3K2, MAP3K8, MAP4K4, MAPKAPK2, MAPRE2, MARCKSL1, MARK3, MAX, MAZ, MBD2, MBD5, MBNL1, MBP, MCL1, MCUB, MDM4, MECOM, MEF2A, MEF2D, METTL9, MGAT4A, MGAT5, MIDN, MKLN1, MKNK2, MLLT3, MLLT6, MLXIP, MOB1A, MORF4L1, MORF4L2, MPHOSPH8, MPZL3, MRFAP1, MSI2, MSL1, MSL3, MSN, MT2A, MTCH1, MTF2, MTFR1, MTPN, MYADM, MYBL1, MYC, MYCBP2, MYH9, MYL12A, MYL12B, MYL6, MYLIP, MYO1F, N4BP1, N4BP2L2, NACA, NAMPT, NAP1L1, NBEAL1, NCALD, NCOA3, NCOA7, NCOR1, NCOR2, NCR3, NDEL1, NDFIP1, NDUFA1, NELL2, NEU1, NFAT5, NFATC2, NFATC3, NFKB1, NFKBIA, NFKBIZ, NHSL2, NIN, NKG7, NKIRAS1, NKTR, NLRP1, NONO, NOP53, NOSIP, NPM1, NR1D2, NR3C1, NR4A1, NR4A2, NSA2, NSD1, NUCB2, NUCKS1, NUCLEOLIN, NUP153, NUP50, NUP98, OASL, OCIAD2, ODC1, ODF2L, OGA, OGT, OOEP, OPTN, ORMDL3, OSBPL8, OSER1, OST4, OXNAD1, PABPC1, PABPC3, PABPC4, PAFAH1B1, PAG1, PAIP2, PAN3, PAPOLA, PARP8, PBRM1, PBX4, PBXIP1, PCBP1, PCBP2, PCF11, PCGF5, PCM1, PCNA, PCNX1, PDCD4, PDE3B, PDE4B, PDE4D, PDE7A, PDIA3, PEBP1, PECAM1, PELI1, PER1, PFDN5, PFN1, PHACTR2, PHB2, PHC3, PHF1, PHF12, PHF20, PHF20L1, PHF3, PIAS1, PICALM, PIK3CA, PIK3CD, PIK3IP1, PIK3R1, PIK3R5, PIM2, PIM3, PIN4, PIP4K2A, PITPNC1, PKM, PLAC8, PLCB1, PLCL2, PLEKHA2, PLEKHA7, PLP2, PMAIP1, PNISR, PNPLA8, PNRC1, PNRC2, PPA1, PPP1CB, PPP1R15A, PPP1R15B, PPP1R16B, PPP1R18, PPP2CA, PPP2R5A, PPP2R5C, PPP3CA, PPP4R2, PPP4R3A, PPP4R3B, PPP6R3, PPTC7, PRDM1, PRDM2, PREX1, PRF1, PRKACB, PRKCA, PRKCB, PRKCH, PRKD3, PRKN, PRKX, PRMT2, PRNP, PRP4K, PRRC2B, PSIP1, PSME1, PSME4, PTDSS1, PTEN, PTGER4, PTK2B, PTMA, PTP4A2, PTPN6, PTPRA, PTPRC, PUM2, PXN, PYHIN1, RAB11A, RAB1A, RAB7A, RAB8B, RABGAP1L, RAC1, RAC2, RACK1, RAD21, RAD51B, RAN, RANBP2, RAP1A, RASA1, RASA2, RASA3, RASGRP1, RASSF5, RB1CC1, RBBP6, RBFOX1, RBFOX2, RBL2, RBM17, RBM25, RBM26, RBM3, RBM33, RBM38, RBM39, RBM6, RBMS1, RCAN3, RCC1, RCOR1, RCSD1, REL, RELA, RERE, RESF1, REST, RETREG1, RGCC, RGS1, RGS10, RGS2, RHOA, RHOB, RHOG, RHOH, RICTOR, RILPL2, RIPOR2, RNF111, RNF125, RNF138, RNF149, RNF19A, RNF213, RNF216, RNF44, RORA, RPL10, RPL10A, RPL11, RPL12, RPL13, RPL13A, RPL14, RPL15, RPL18, RPL18A, RPL19, RPL21, RPL22, RPL23, RPL23A, RPL24, RPL26, RPL27, RPL27A, RPL28, RPL29, RPL3, RPL30, RPL31, RPL32, RPL34, RPL35, RPL35A, RPL36, RPL36AL, RPL37, RPL37A, RPL38, RPL39, RPL4, RPL41, RPL5, RPL6, RPL7, RPL7A, RPL8, RPL9, RPLP0, RPLP1, RPLP2, RPS10, RPS11, RPS12, RPS13, RPS14, RPS15, RPS15A, RPS16, RPS18, RPS19, RPS2, RPS20, RPS21, RPS23, RPS24, RPS25, RPS26, RPS27, RPS27A, RPS28, RPS29, RPS3, RPS3A, RPS4X, RPS4Y1, RPS5, RPS6, RPS6KA3, RPS7, RPS8, RPS9, RPSA, RSL1D1, RSL24D1, RTN4, RUNX1, RUNX3, S100A10, S100A4, S100A6, SAMHD1, SAP18, SAR1A, SARAF, SAT1, SATB1, SBDS, SCAF11, SCAPER, SCML1, SCML4, SDCBP, SEC31A, SEC62, SELENOK, SELL, SENP5, SENP7, SEPTIN1, SEPTIN6, SEPTIN7, SEPTIN9, SERBP1, SERF2, SERINC5, SERP1, SERPINB9, SERTAD2, SESN1, SET, SETD1B, SETX, SF1, SF3A1, SFPQ, SGK1, SH2B3, SH3BGRL3, SHFL, SIAH2, SIK3, SIPA1L1, SIRPG, SKAP1, SKI, SLA, SLAMF7, SLC25A3, SLC25A5, SLC25A6, SLC2A3, SLC38A1, SLC38A2, SLC7A6, SLFN12L, SLFN5, SLTM, SMAD7, SMAP2, SMARCC1, SMC4, SMCHD1, SMYD3, SNRK, SNRPD2, SNU13, SNX6, SNX9, SOCS3, SOD1, SON, SOX4, SP110, SP3, SPCS1, SPCS3, SPOCK2, SPTBN1, SPTY2D1, SQSTM1, SREK1, SRGN, SRPK2, SRPRA, SRRM1, SRSF11, SRSF4, SRSF6, SRSF7, SSBP2, SSBP3, SSH2, SSR2, ST13, ST3GAL1, ST6GAL1, STAG1, STAG2, STAT1, STAT4, STAT5A, STAT5B, STAT6, STAU1, STEAP1B, STIM1, STK10, STK17A, STK17B, STK38, STK4, STMN1, STRAP, STX16, SUB1, SUCO, SUMO2, SUMO3, SUN2, SUPT5H, SURF4, SUZ12, SYAP1, SYNCRIP, SYNE1, SYNE2, SYTL3, TAF15, TAF7, TAGAP, TAGLN2, TAOK1, TBC1D5, TBCA, TBL1X, TBL1XR1, TC2N, TCERG1, TCF12, TCF7, TENT2, TENT4B, TENT5C, TERF2IP, TES, TESPA1, TGFB1, TGFBR2, TGFBR3, TGOLN2, THEMIS, THOC2, THRAP3, TIA1, TIAL1, TIPARP, TLE4, TLE5, TLN1, TMA7, TMBIM1, TMBIM6, TMC8, TMEM123, TMEM131L, TMSB10, TMSB4X, TMX4, TNF, TNFAIP3, TNFAIP8, TNFRSF1B, TNIK, TNRC6A, TNRC6B, TNRC6C, TOB1, TOB2, TOMM20, TOMM7, TOP2B, TOR1AIP1, TOX, TOX2, TPI1, TPM3, TPM4, TPR, TPT1, TRA2A, TRABD2A, TRAF3IP3, TRAM1, TRAT1, TRIB2, TRIP12, TRIR, TSC22D3, TSPAN14, TSPYL2, TTC17, TTC33, TTC39C, TTN, TUBA1A, TUBA1B, TUBB, TUBB4B, TXK, TXNIP, TXNRD1, TYROBP, U2SURP, UBA52, UBB, UBC, UBE2D2, UBE2D3, UBE2G2, UBE2H, UBE2J1, UBE2R2, UBE2S, UBR5, UCP2, UQCRB, UQCRH, URI1, USP10, USP15, USP22, USP3, USP34, USP36, USP47, UTRN, UXT, VAMP2, VAPA, VDAC2, VIM, VPS13B, VPS13C, VPS37B, VPS53, VSIR, WAPL, WAS, WASF2, WBP11, WDFY2, WDR82, WHAMM, WIPF1, WNK1, WSB1, XAF1, XBP1, XPO6, XRCC5, XRCC6, XRN1, YBX1, YBX3, YPEL5, YTHDC1, YWHAB, YWHAQ, YWHAZ, YY1, ZBTB1, ZBTB10, ZBTB16, ZBTB20, ZBTB21, ZC3H12A, ZC3H6, ZC3HAV1, ZEB1, ZFAND3, ZFAND5, ZFC3H1, ZFP36, ZFP36L1, ZFP36L2, ZHX2, ZNF207, ZNF292, ZNF331, ZNF394, ZNF609, ZNF638, ZNF644, ZNF652, ZNF655, ZNF90, ZRANB2, ZSWIM6

Column: NIHMS2085627-supplement-4.xlsx-Sheet_1-Unnamed_6
Genes (120): ANXA5, AQP3, ARL4C, B4GALT1, BCL2, BIN2, BIRC3, BTG1, CCL4, CCL5, CCND2, CCR7, CCR9, CD2, CD27, CD300A, CD3D, CD3E, CD4, CD44, CD48, CD5, CD52, CD69, CD74, CD79A, CD81, CD8A, CD8B, CDC42, CDC42SE1, CDC42SE2, CST7, CTSW, CXCR4, DUSP1, DUSP2, EGR1, EIF2S3, FGFBP2, FOSB, FTH1, FYB1, FYN, GIMAP2, GNAI2, GNLY, GPR183, GZMA, GZMB, GZMH, GZMK, HMGB1, HMGB2, IER5, IFITM2, IFITM3, IFNG, IFNGR1, IGBP1, IL18RAP, IL23R, IL2RB, IL2RG, IL32, IL4R, IL7R, ITGA4, ITGAL, ITGAM, ITGB1, ITGB2, ITK, ITM2A, JUN, JUNB, KLF2, KLRB1, KLRG1, KLRK1, LAG3, LCK, LDHB, LEF1, LGALS1, LTB, MYC, NCOR2, NCR3, NFIL3, NFKB1, NKG7, NOSIP, NR4A1, PASK, PIK3IP1, PRF1, PTPN6, PTPRC, RGS1, RIPOR2, RORC, RUNX3, S100A10, S1PR1, SELL, SOX4, SPOCK2, STAT4, TBX21, TNF, TNFRSF1B, TRIB2, TSPAN32, TXK, TYROBP, XBP1, YBX3, ZBTB16, ZNF683
